Paper: PMC11210020
Source: Rummagene, which extracts columns of genes from supplementary tables. Genes are given as human symbols even where the study used another organism, and not in the table's order.

Column: 12916_2024_3486_MOESM1_ESM.xlsx-Table_S10-Unnamed_2
Genes (53): RREB1 TCF7L2 ANK1 ARK2N HK1 A4GALT CDH1 MTNR1B HFE PSEN1 NR1H3 ATAD2B STIMATE-MUSTN1 AAMP EIF5A2 ATP2B4 MLXIPL VPS13A C2CD2L FN3K PFKM SMIM1 ERAL1 CERS2 RMI2 ABO G6PC2 HBS1L GCK PDCD5 ZFP36L2 PBX2 SPTB SIRT3 ABCB11 TMPRSS6 ATP11A SLC25A47 MYO9B SGF29 DNLZ TMC6 FAM234A HACD3 CDKAL1 FBXO11 FADS1 SLC30A8 USP4 MYL7 FNDC3B SPTA1 PIEZO1
